Paper: PMC13720690
Source: Rummagene, which extracts columns of genes from supplementary tables. Genes are given as human symbols even where the study used another organism, and not in the table's order.

Column: bmb-59-10-482-supple2.xlsx-Table_S2-Unnamed_2
Genes (522): GRIN2B NCOA1 PIK3AP1 WNT5A DDHD1 NEBL SETBP1 CLMP DACT1 CNTFR DIAPH3 JPH2 HCN1 NALF1 IRS2 FBN2 FLRT2 MYO5B CNKSR3 SHISA6 DLG2 ADAM19 WNT3 NUAK1 ADAMTS12 DLL3 TIPARP CAP2 MYH7 STEAP1B RAPGEF5 LRIG3 GATA6 RBM20 ENPP1 TRIM55 IGDCC3 GATA3 FAM107B STT3B EXPH5 ROR2 PTGR1 HAND1 SHISA9 LRRC63 WDR4 COL13A1 PCDH19 FUT8 ST8SIA1 CDK6 FGF4 ITGAV ELMO1 MN1 CDH3 PCOLCE2 BCR SEMA6A ST3GAL5 MAPK10 LARGE1 C1GALT1 BBS9 NUAK2 STARD9 XIRP1 CENPF MYL7 BMP5 HECW2 AKAP6 MYOM1 CYP1B1 CAPRIN2 LGR5 KDM7A SLC7A2 DNAJC15 EPHA4 TEAD1 ADAMTS9 DLC1 MPZL1 OTX2 MEGF9 EFNA5 SYT1 SH3PXD2A TUNAR FRMD4A HDAC9 FN1 ANPEP ST6GALNAC3 WLS CTTNBP2 RYBP PIK3R1 PKDCC FREM1 HS3ST3B1 NR3C1 TIAM1 SLC2A3 SHROOM4 ZSWIM6 LYPD6 FBLN1 ZNF503 PPFIBP1 ESRRG KDR EPHB2 NTRK3 SERPINE2 ABCA1 FOS AFF3 ALCAM HAS2 PKNOX2 EFNB2 CRADD TUBB6 CHST11 LHFPL2 KAT2B LZTS1 ALPK2 ADAMTS6 IGDCC4 ST8SIA6 ZNF217 WDR86 GPR137C P3H2 NID2 EBF1 RALYL VIM TCF7 NRP2 LSAMP SP5 SH3RF2 DSCAM EGFLAM RFC3 MMP16 RGS5 COL26A1 ACVR2A SLIT3 CEP85L ADAMTS18 TGFBR3 TRPC4 GAD1 PKP2 GREB1L ALPK3 PTGIS CBLB LDHA ZNF804A TRABD2B PLEKHA6 NTN1 FERMT2 UBASH3B ELF1 DSP AHNAK RFTN1 KLHL4 SEZ6L RNF175 FLVCR2 HVCN1 ENTPD4 BACH2 TGFB1 THSD7A RHOBTB3 DST TMTC2 TMEM185A ADAMTS3 SNAPC1 STC2 OLFM2 ACSS3 MYOZ2 SCMH1 COL25A1 RYR2 COLEC12 TTN BMP7 FHIP1A NRXN3 MED13L PTK7 RUNX1T1 HTRA1 SH3RF1 RUBCNL AFAP1L2 NETO2 SNAI2 ECE1 SMPX CHSY1 RNF220 ANTXR2 ITPR1 PTPRM FGF13 GRB14 ITGA8 MYOCD PHLDB2 GREB1 IL17RD KHDRBS2 TPM1 SESN3 ADAM12 EOMES PPM1L PSAT1 MASP1 BMP4 ARHGAP29 SEMA3C ETV5 MAGI3 ELFN1 TMTC1 PAPPA FAT3 ARRB1 FGF10 CACNB2 ALDH1A2 CA2 HEG1 SRC JDP2 MEF2C SLIT2 MPPED2 TRPM3 FZD7 MYO18B PTPRZ1 SGIP1 MAN1A1 CREB3L2 NCAM1 NECTIN2 LIX1 SMAD6 EXT1 HS3ST3A1 RGL1 UNC5D PDE1C FOXJ3 SOX2 SPSB4 RSPO3 ACTN2 PRKD1 CDH13 PDE10A LEFTY1 VCL DAAM1 FREM2 LATS2 PERP PALM2AKAP2 TEAD4 ZNF608 COL1A2 PCDH7 NTN4 ELL2 PLXDC2 SPRED2 HGF SMAD3 AXIN2 THBS1 FLRT3 CGNL1 JARID2 PDGFRA NRG2 LGR4 CACHD1 TBX20 TTC39B CDH1 PELI1 PLCE1 PLCB1 CCDC34 MECOM IQSEC2 RNF24 ITGA5 SULF2 IRX3 SMOC1 KCNQ5 NKD1 ISL1 NEXN C1orf21 DYNC1I1 NETO1 N4BP2L1 PRCP COL1A1 CNN1 CHRM3 LTBP1 PTH1R ADAMTS15 TBX3 GPM6B NRIP1 UST ZEB2 PLXNA2 SGMS1 ENC1 RAB30 HES1 NOS1AP NRXN1 GRID2 ARHGAP6 BMPER TGFB2 NPC2 STIL CDH11 LDB2 TMEM131 SH3D19 TUBB2A MESP1 TIMP3 NRG3 DKK1 PDZRN4 NRP1 LHX1 CADM1 GFOD1 CDH20 PTCH1 HACD1 KIAA0825 PTPN13 DTNA FAM89A FOSB LAMA1 FOXO3 RNF152 PRELID2 FGF17 MED12L P4HA1 VWC2L ABTB2 MGAT4C LIFR BMPR1B ART5 RARB PRTG PBX3 DACH1 SLC39A8 UNC45B BMP2 KDM6A MYL9 RIGI GRIN2A NXPH2 NR4A1 CXCR4 CER1 MIXL1 PELI2 WDR93 TSHZ3 DNAH11 INPP4A ROR1 SPRY4 SORBS2 SLC8A1 KALRN KHDRBS3 APBA1 HMCN1 FHOD3 TENM1 RNF150 COL2A1 APCDD1 DSCAML1 HIVEP2 CRTAC1 HS3ST4 PYGO1 KLHL14 PSTPIP2 RXRG PTPN14 TMEM88 DPF3 DUSP5 BRINP1 ZNRF3 CTNNA3 PGF MCC KIF26B ATF7IP2 DLL1 BAMBI CLCN5 RCAN2 PKNOX1 ARHGAP42 SMC6 BOC AHDC1 MYH6 FSHR NEK7 PRKCH MBNL2 LRP2 ANKRD1 SALL1 NHSL1 SLC22A15 STRA6 ADAMTS20 CSRP3 ADGRA2 MAML3 UNC5C GATA4 SVEP1 PREX1 FAM219A ROBO1 MID1 TLE1 MSX1 ADCY5 MEIS1 CREG1 ADCY8 RBM24 SLC30A3 CCDC141 TENM4 AGMO WWOX KRT18 TNFRSF21 PLK2 RDH10 YPEL2 TCF4 CMTM7 ARV1 GPC4 CDH2 APLNR LEF1 ADGRL2 SLC35F2 PROX1 ACTC1 SERINC5 SYT10 ID2 RNF19A KRT8 SAMD3 CCBE1 LPGAT1 TNFRSF19 CDK14 SBSPON SEC24D KCND2 STOM PTPRG PDZRN3 MEIS2 HK2 GLIS3 INTS6L FRMD6 MAP3K1 PLPP3 CLSTN2
